Gene lists read by software from the paper's tables and supplementary files (Rummagene). Names were converted to human gene symbols, whatever the organism studied; row order is not kept.

Genes (14): ABCG8 ABO ADH1B BRINP3 FTO LDLR LINGO2 MC4R MTNR1B NFAT5 PCSK9 PLCG1 TCF7L2 TMEM18
Column: pone.0267900.s001.xlsx-5_IHS_Ethn-Supplemental_Table_5_Ideal_Health_Score_IHS_Meta-Analysis_Ethnicity-specific_GWAS_Results; pone.0267900.s001.xlsx-12_SNP_Gene_Associations-Unnamed_2
Caption: The MVP participant populations used for each analysis are summarized in S1 Table of **S1 File**  (XLSX)  Click here for additional data file

Genes (31): ABCC8 ABO ADCY5 ANAPC16 APOB CDC123 CDKAL1 CELSR2 DOCK7 FTO GPSM1 HHEX IFT80 IGF2BP2 IRS1 JAZF1 KCNQ1 LDLR LPA MTAP MTNR1B NKX6-3 PCSK9 PNKD PPARG RMC1 SLC30A8 SLC9B1 TCF7L2 TRIB1 WFS1
Column: pone.0267900.s001.xlsx-8_Clinical_IHS-Supplemental_Table_8_Clinical_Ideal_Health_Score_IHS_Meta-Analysis_Ethnicity-specific_GWAS_Results
Caption: The MVP participant populations used for each analysis are summarized in S1 Table of **S1 File**  (XLSX)  Click here for additional data file

Genes (11): ABCG8 ABO APOE CELSR2 GCK LDLR LPA MTNR1B PCSK9 TCF7L2 ZHX3
Column: pone.0267900.s001.xlsx-9_Clinical_BIH-Supplemental_Table_9_Clinical_Binary_Ideal_Health_BIH_Meta-Analysis_Ethnicity-specific_GWAS_Results
Caption: The MVP participant populations used for each analysis are summarized in S1 Table of **S1 File**  (XLSX)  Click here for additional data file

Genes (15): APOE BDNF BLTP3A BRINP3 CCDC171 DNAJB4 FTO JAZF1 KCNJ12 MAP2K5 NFAT5 POC5 RPS6KA5 TCF7L2 TMEM18
Column: pone.0267900.s001.xlsx-10_Behavioral_IHS-Supplemental_Table_10_Behavioral_Ideal_Health_Score_IHS_Meta-Analysis_Ethnicity-specific_GWAS_Results
Caption: The MVP participant populations used for each analysis are summarized in S1 Table of **S1 File**  (XLSX)  Click here for additional data file

Paper: PMC9132265
